Gene lists read by software from the paper's tables and supplementary files (Rummagene). Names were converted to human gene symbols, whatever the organism studied; row order is not kept.

Genes (6): IFIH1, IFNAR2, MAVS, RIGI, STING1, TBK1
Column: vetsci-12-01200.nxml-Table_5-Targeted_Immune_Pathways_Molecules

Paper: PMC12737711
